Paper: PMC4965858
Source: Rummagene, which extracts columns of genes from supplementary tables. Genes are given as human symbols even where the study used another organism, and not in the table's order.

Column: srep30061.nxml--Gene_symbol
Caption: compared to CN samples was Dehydrogenase/reductase SDR family member 9 (DHRS9) [Rsc = −13.0] (**Table 4**)  Top 10 diminished proteins identified in CR compared to CN ascites tumor cellsDHRS9PTGISECE1PPLHMGB2IFIT2LAMC2HDGFCRATMFI2
Genes (10): PPL, HDGF, ECE1, CRAT, HMGB2, LAMC2, IFIT2, MELTF, DHRS9, PTGIS
